Source: Rummagene, which extracts columns of genes from supplementary tables. Genes are given as human symbols even where the study used another organism, and not in the table's order.

Genes (121): CLTCL1, ATP6V0A2, ACP2, GGA3, PPT2, DNASE2, CTNS, DNASE2B, NPC1, LAMP2, SUMF1, LGMN, GUSB, LAPTM4B, AP3S2, AGA, HYAL1, AP4E1, NAGA, PSAPL1, CTSF, TCIRG1, GNS, NAGLU, CTSH, NAPSA, CLN3, ATP6V0A4, SLC17A5, AP1B1, AP1S3, NAGPA, LAPTM4A, PPT1, GALC, ARSG, CD63, AP3B2, ATP6AP1, ENTPD4, AP4M1, CTSS, GAA, AP3M1, AP1M1, LAMP3, SMPD1, FUCA1, CLTA, ASAH1, ARSA, ATP6V0D1, CTSV, CTSD, AP1M2, ABCA2, M6PR, CTSE, AP3B1, PSAP, CTSO, CTSZ, HGSNAT, ATP6V0B, MCOLN1, CTSA, AP3S1, ACP5, GNPTAB, GBA1, GLB1, ABCB9, ATP6V0A1, AP4S1, MANBA, CTSB, MFSD8, ATP6V0C, MAN2B1, HEXB, CLTB, AP1S2, SLC11A2, LIPA, AP3M2, IDUA, CLN5, AP3D1, SGSH, TPP1, GGA2, LAMP1, ATP6V1H, IGF2R, HEXA, CD164, AP1G1, CTSL, NPC2, CD68, SORT1, GGA1, GM2A, PLA2G15, GALNS, SCARB2, ATP6V0D2, GNPTG, CTSC, CTSW, NEU1, GLA, IDS, ARSB, SLC11A1, LAPTM5, CLTC, CTSG, CTSK, AP1S1, AP4B1
Column: 41419_2025_7489_MOESM2_ESM.docx-0-Gene

Genes (115): TPP1, ARSB, ARSA, AP3M1, ATP6V1H, ABCA2, ATP6V0A2, ACP5, CTSH, AP3M2, AP3D1, AP1B1, CLTC, GUSB, ENTPD4, GNPTAB, CTSD, AP3S2, GNS, FUCA1, ATP6V0D2, SCARB2, LAPTM5, AP3S1, AP1G1, GGA2, HYAL1, LAMP2, AP3B2, GALC, PSAP, DNASE2, GM2A, ATP6V0C, GGA1, NAGLU, LIPA, CTSC, GNPTG, PLA2G15, NEU1, AP3B1, AP4S1, MFSD8, CTSB, AP1M1, TCIRG1, GLA, AP4M1, AP1S3, CTSA, ATP6V0B, ATP6AP1, CTSL, ACP2, HEXB, CLN5, PSAPL1, CLTCL1, NAGPA, LGMN, MAN2B1, NPC2, MCOLN1, ATP6V0A4, NAGA, AP4E1, SLC11A2, NPC1, IGF2R, ARSG, CTSK, SLC11A1, CLN3, IDUA, AP4B1, SUMF1, CLTA, LAPTM4A, SGSH, ATP6V0D1, ASAH1, HGSNAT, SLC17A5, AP1S1, PPT2, LAMP3, ATP6V0A1, LAMP1, GAA, CTSV, CTSO, PPT1, MANBA, GGA3, SORT1, AP1M2, HEXA, M6PR, IDS, LAPTM4B, GALNS, CD63, SMPD1, CD164, CTSZ, AGA, GLB1, ABCB9, CTNS, CLTB, CTSF, CTSS, AP1S2, NAPSA
Column: 41419_2025_7489_MOESM2_ESM.docx-1-Gene

Genes (138): RB1CC1, CSNK2B, MFN1, UBC, TUBA1A, PRKAA1, CHMP2A, GABARAP, MTOR, TUBB2A, ATG4C, RRAGB, WDR45B, UBB, TOMM22, VPS28, GABARAPL1, TUBA3D, TUBB6, NBR1, VPS37A, VPS37C, CHMP4A, UBE2N, VDAC1, CHMP4C, VCP, ATG4A, RPTOR, DYNC1LI1, MFN2, PEX5, MAP1LC3B, HDAC6, PGAM5, PCNT, VPS37D, DYNLL1, PRKAB2, MTMR3, ATM, MVB12B, HSF1, HSP90AB1, PARK7, MLST8, DYNC1LI2, LAMTOR2, TOMM7, TUBA1C, ATG5, PRKAA2, ATG14, UBE2V1, TUBA4A, PRKAB1, TUBA4B, LAMTOR1, UBA52, DYNC1I2, SRC, VPS37B, TUBB3, MTMR14, RRAGC, DYNC1H1, DYNC1I1, PIK3R4, PLIN2, LAMP2, CHMP6, TUBB2B, MVB12A, CSNK2A2, ULK1, HSP90AA1, IFT88, ATG12, BECN1, GABARAPL2, PRKAG2, ATG9B, HSPA8, FUNDC1, MTERF3, PINK1, ATG4B, AMBRA1, TSG101, TOMM70, TUBB4A, ATG3, MAP1LC3C, RHEB, TOMM40, UVRAG, WDR45, RRAGA, LAMTOR3, CSNK2A1, GFAP, PIK3C3, WIPI2, ATG101, TOMM5, CHMP4B, CHMP3, CHMP2B, ATG9A, TOMM20, ATG4D, TUBB4B, TSC2, SLC38A9, EEF1A1, LAMTOR5, TSC1, ATG7, WIPI1, CHMP7, MAP1LC3A, RPS27A, SQSTM1, ATG16L1, PLIN3, LAMTOR4, ATG10, TUBA1B, PRKAG1, EPAS1, TUBAL3, UBAP1, ARL13B, DYNLL2, ATG13, RRAGD, USP30, VIM
Column: 41419_2025_7489_MOESM2_ESM.docx-2-Gene

Genes (214): OXCT1, SLC25A39, CLPP, SLC9A5, ALDH6A1, NDUFB4, ECHS1, NFS1, SLC25A1, NDUFA10, SCO2, HINT2, UQCR10, LONP1, UQCRFS1, LRPPRC, MRPS16, NDUFB3, SLC25A19, MRPL27, SOD2, ATP5PB, SFXN5, NDUFB10, IDH2, SLC16A5, NDUFAB1, SUCLA2, TOMM70, SCO1, ATP8A1, MRPL45, MCCC2, ATP6V1G1, CRYZ, NDUFA12, PTRH2, ATP5PO, BCL2, MRPL11, PDHB, MRPL42, AUH, COX7C, COX7A1, MTX2, UQCR11, NDUFC2, NDUFB2, CRAT, PDP1, MRPL32, CYB5A, KARS1, HAX1, ATP6V1C1, GLUD1, NDUFA6, COX8A, ATP5F1B, ATP5MG, COX7A2L, MRPS17, NDUFS4, ATOX1, MCAT, NDUFA7, COX5A, NT5M, MRPL18, NDUFS3, GCDH, MRPS18B, COX5B, TSFM, BOP1, CPT1A, ACAT1, ATP5PF, UQCRB, MTHFD2, NDUFA3, AGMAT, VDAC2, TOMM40, MRPS28, KGD4, COQ3, CHDH, ATP6V1D, SLC25A17, TSPO, ATP6AP1, ATP5MF, NDUFB8, NDUFA5, UNG, NDUFA9, FIBP, MRPL36, COX7A2, ATP5PD, ATP5F1C, TIMM17B, DUT, COX6A1, SLC9A2, NDUFC1, GATD3, TIMM23, UQCRQ, PDHA1, VDAC3, ATP6V1E1, PCCB, NDUFS6, COX17, SLC40A1, ECI1, ATP1B1, SLC25A32, GRPEL2, PDHX, COX7B, WARS2, SLC25A22, NDUFS2, MRPS33, MIPEP, TRIM45, SUCLG1, COX6B1, AK2, COX6C, NDUFB6, GPX4, NDUFB1, ATP5MC3, ATP1B3, MRPS30, SDHB, ATP5MC1, COX4I1, NQO1, MRPS15, MRPL3, MRPL40, TOMM7, GCAT, SEC61G, NDUFS8, NDUFB5, TFAM, ATP13A3, PCK2, CKMT1B, ATP5ME, DLD, GSTO1, COX11, PPIF, NDUFV1, CYP27A1, AIFM1, MAOA, TIMM8B, HSCB, TUFM, DCTN6, SCP2, NME4, NDUFAF1, COXFA4, PDK3, CP, COX18, NDUFA1, HSD17B10, GSTZ1, ATP5F1E, FDXR, DECR1, SURF1, NIPSNAP1, NDUFB9, NDUFA8, CRYZL1, TIMM13, GSR, MTRR, DBT, ATP5MC2, FH, SFXN2, ACADSB, DAP3, CYC1, MRPL49, MRPS18C, MCEE, SLC16A3, GOT2, GPD2, NDUFS5, MRPS18A, PRDX5, MRPL12, TIMM10, ATP6V1F, ABCB6, DIABLO, HCCS, MRPL13, NDUFV2
Column: 41419_2025_7489_MOESM2_ESM.docx-3-Gene

Paper: PMC11890858
